Paper: PMC8193257
Source: Rummagene, which extracts columns of genes from supplementary tables. Genes are given as human symbols even where the study used another organism, and not in the table's order.

Column: ijbsv17p2069.nxml--Target
Caption: FTO77, protein arginine methyltransferase 1 (PRMT1) 78, coactivator associated arginine methyltransferase 1 (CARM1)/PRMT4 79, Otubain-**2**  Potential novel therapeutic targets of breast cancerPES1MSNPHF20L1TROJANPAS1BCRT1circCDYLcircSEPT9OTUB2NOTCH1PRMT1CARM1FTORNF114AHSF1ECT2
Genes (10): NOTCH1, FTO, HSF1, CARM1, ECT2, MSN, PHF20L1, PES1, PRMT1, OTUB2
